Paper: PMC12869252 (part 12 of 12)
Gene lists read by software from the paper's tables and supplementary files (Rummagene). Names were converted to human gene symbols, whatever the organism studied; row order is not kept.

Column: mmc1.xlsx-ST8-Unnamed_1195
Genes (12): CD99L2 CHCHD6 KDR SCG2 QPCT ST6GAL1 CD99 LAIR1 EGFR EPS8L2 SPINT1 IGF2R

Column: mmc1.xlsx-ST8-Unnamed_1196
Genes (11): NFASC IGFBP6 CFD SERPINA4 RTN4R CFI LAIR1 CFP BCAT1 NOTCH1 IL10RB

Column: mmc1.xlsx-ST8-Unnamed_1197
Genes (11): PTPRC CLEC14A FLT4 RARRES2 PRELP THBD EFNA1 RTBDN SERPINF2 ERBB2 CTHRC1

Column: mmc1.xlsx-ST8-Unnamed_1198
Genes (11): HSPG2 GSR HSPB6 PROS1 CFP PRCP B4GALT1 TNFRSF12A ITGB1 THBS2 ROBO1

Column: mmc1.xlsx-ST8-Unnamed_1199
Genes (10): RNASE6 TGFBI CHCHD6 CLMP EFHD1 FGF12 IL1R2 CD302 TNFRSF1A WNT9A

Column: mmc1.xlsx-ST8-Unnamed_1200
Genes (11): DLL1 PRELP IGSF8 CD248 KDR SCRG1 EPS8L2 EFHD1 IL18R1 LCAT C1S

Column: mmc1.xlsx-ST8-Unnamed_1201
Genes (11): ITGA5 FSTL3 EPHB4 DDAH1 RBFOX3 BTN2A1 CFI SMOC1 HSPB6 TNFRSF12A LAIR1

Column: mmc1.xlsx-ST8-Unnamed_1202
Genes (10): PTGDS FNDC1 NTRK2 RTBDN ADM C5 IGF2R EFHD1 MARCO AXL

Column: mmc1.xlsx-ST8-Unnamed_1203
Genes (10): ANG LCN2 EPHB4 IL10RB CD300A PRAP1 RNASE6 ITGB1 IGFBP6 EFNA4

Column: mmc1.xlsx-ST8-Unnamed_1204
Genes (10): DLL1 SCARF2 CALB2 PTPRB IGSF3 EFCAB14 SETMAR EFNA1 OSMR ERBB2

Column: mmc1.xlsx-ST8-Unnamed_1205
Genes (10): IGF2R FGF12 FAM3C CD300A LRRC25 TNFRSF10A PROS1 TGFBR2 ASGR2 SCG2

Column: mmc1.xlsx-ST8-Unnamed_1206
Genes (10): IGFBP6 TNFRSF1A EFEMP1 PTPRC DLL1 IL13RA1 MARCO PGF PRELP SNCG

Column: mmc1.xlsx-ST8-Unnamed_1207
Genes (10): B4GALT1 FURIN GPKOW C1S PLAUR ERBB2 HSPB6 PENK PLXNB2 TFPI

Column: mmc1.xlsx-ST8-Unnamed_1208
Genes (10): EFHD1 CLEC1A MATN2 FSTL3 PROS1 KDR PALM EGFR IGFBP3 SMOC1

Column: mmc1.xlsx-ST8-Unnamed_1209
Genes (10): TNFRSF10A BST2 CFP IGF1R LAIR1 EPHB4 IL6ST SETMAR IFNGR1 VEGFB

Column: mmc1.xlsx-ST8-Unnamed_1210
Genes (10): THBD SMAD5 ITGB1 IGSF3 EFEMP1 ADM SCARB2 PLXNB2 ITGAM GIPC2

Column: mmc1.xlsx-ST8-Unnamed_1211
Genes (10): EFNA4 PLAUR ASGR1 LRP11 TNFRSF12A SEMA3F ABCA2 CD300A CLEC1A RARRES2

Column: mmc1.xlsx-ST8-Unnamed_1212
Genes (10): RNASE6 MATN2 DLL1 S100A13 PTPRB CXCL16 PRELP SETMAR C1S SERPINA5

Column: mmc1.xlsx-ST8-Unnamed_1213
Genes (10): SCRG1 TCOF1 FURIN EFEMP1 CHRDL1 EFHD1 FSTL3 EDN1 IL13RA1 CANT1

Column: mmc1.xlsx-ST8-Unnamed_1214
Genes (10): EFNA4 CCDC80 PENK PAM RELT SMOC1 EPHB4 GIPC2 ITGA5 CEACAM1

Column: mmc1.xlsx-ST8-Unnamed_1215
Genes (10): FAM3C TNFRSF6B LRP11 PALM SMOC2 IGF2R IGSF3 PLAUR ACVRL1 TNFRSF10A

Column: mmc1.xlsx-ST8-Unnamed_1216
Genes (10): PLXNB2 NOMO1 CDON IGF1R IGFBP6 GGH PBXIP1 MATN2 RNASE4 CD300A

Column: mmc1.xlsx-ST8-Unnamed_1217
Genes (10): CLEC1A DTX3 CHRDL1 ERBB2 DLL1 ADAMTS4 HEG1 SERPINA5 SMAD5 TNFRSF21

Column: mmc1.xlsx-ST8-Unnamed_1218
Genes (10): SERPING1 HYOU1 MAN1A2 SEMA3F SETMAR SIGLEC10 IGFBP4 FURIN CTSS PROS1

Column: mmc1.xlsx-ST8-Unnamed_1219
Genes (10): CCDC80 SERPINA5 CD4 COL18A1 APBB1IP SMAD5 NAGPA EDN1 PLXNB2 TNFRSF1A

Column: mmc1.xlsx-ST8-Unnamed_1220
Genes (10): PLAUR CRHBP DSC2 EPHA2 CTSS CLEC1A COLEC12 C1S CFH A1BG

Column: mmc1.xlsx-ST8-Unnamed_1221
Genes (9): MATN2 FSTL3 PBXIP1 SETMAR INHBB PAM CRIP2 CXCL16 YAP1

Column: mmc1.xlsx-ST8-Unnamed_1222
Genes (10): CANT1 ITGBL1 CFD IFNGR1 LTBR SMOC2 IGFBP4 TCTN3 CCDC80 NPDC1

Column: mmc1.xlsx-ST8-Unnamed_1223
Genes (9): CTSS TNFRSF21 EPHA2 RELT SERPINF2 CD163 CELSR2 ADM PLAUR

Column: mmc1.xlsx-ST8-Unnamed_1224
Genes (10): ACVRL1 EFNA4 C1RL PCOLCE LTBR MAN1A2 MATN2 RNASE1 HSPG2 PAM

Column: mmc1.xlsx-ST8-Unnamed_1225
Genes (10): PTPRB IGFBP4 CD4 MAN1A2 SMOC2 SERPINF1 SERPINA3 ACVRL1 PTPRM RNASE4

Column: mmc1.xlsx-ST8-Unnamed_1226
Genes (10): LCAT EPHA2 CKAP4 CTSS IL13RA1 HEG1 ORM1 TCTN3 CD4 DCTPP1

Column: mmc1.xlsx-ST8-Unnamed_1227
Genes (10): CFI GRN RNASE4 CELSR2 SERPING1 FSTL1 SMOC2 C2 PALM LTBR

Column: mmc1.xlsx-ST8-Unnamed_1228
Genes (9): MAN1A2 HEG1 TCTN3 TNFRSF14 ERBB3 COL18A1 CD55 HSPA2 EPHA2

Column: mmc1.xlsx-ST8-Unnamed_1229
Genes (9): CELSR2 LTBR AHNAK BTD CD4 MEGF9 IGF1R PDZK1 CFH

Column: mmc1.xlsx-ST8-Unnamed_1230
Genes (9): SMAD5 TINAGL1 SERPING1 C1RL PLAT MAN1A2 GRN TIMP1 YAP1

Column: mmc1.xlsx-ST8-Unnamed_1231
Genes (9): ATRN CFD CRELD1 SERPINA3 CHGB SEMA3F TNFRSF14 CD4 CFB

Column: mmc1.xlsx-ST8-Unnamed_1232
Genes (8): SERPINF2 LAMP2 GRN TCTN3 C2 BTD CSTB THY1

Column: mmc1.xlsx-ST8-Unnamed_1233
Genes (9): C1RL TIMP1 TNFSF13 SERPINF1 CSF1 HSPG2 NAGPA TCTN3 CD55

Column: mmc1.xlsx-ST8-Unnamed_1234
Genes (9): MMP7 SERPINF1 NHLRC3 TNFRSF19 CXCL16 TNFRSF14 CD99L2 PROC TIMP1

Column: mmc1.xlsx-ST8-Unnamed_1235
Genes (8): CKAP4 LCAT LGALS9 CANT1 TNFRSF14 BTD SFRP4 CD46

Column: mmc1.xlsx-ST8-Unnamed_1236
Genes (8): C1RL C2 ALCAM LMNB2 CFI RELT BTD CD93

Column: mmc1.xlsx-ST8-Unnamed_1237
Genes (7): CD55 C1RL BCHE CFB PILRA ACVRL1 SERPINA3

Column: mmc1.xlsx-ST8-Unnamed_1238
Genes (7): RNASE4 THY1 GGT5 TNFRSF19 AHNAK NCS1 SERPINA3

Column: mmc1.xlsx-ST8-Unnamed_1239
Genes (7): TNFRSF19 CKAP4 NHLRC3 TNFRSF4 CSF1 HEG1 F2

Column: mmc1.xlsx-ST8-Unnamed_1240
Genes (7): CD46 AGRN CKAP4 C2 LGALS9 IMMT SERPING1

Column: mmc1.xlsx-ST8-Unnamed_1241
Genes (6): CD55 C2 ANGPTL2 COL18A1 LMNB2 TINAGL1

Column: mmc1.xlsx-ST8-Unnamed_1242
Genes (7): CFH AHNAK CD72 BCHE CD55 CFB NPC2

Column: mmc1.xlsx-ST8-Unnamed_1243
Genes (7): AHNAK ST6GAL1 NHLRC3 GLIPR1 NCS1 YAP1 THY1

Column: mmc1.xlsx-ST8-Unnamed_1244
Genes (7): NHLRC3 C1R CD46 CFD CPM IFNAR1 CD38

Column: mmc1.xlsx-ST8-Unnamed_1245
Genes (7): CSF1 CD46 KLKB1 AGRN TINAGL1 ASPN SERPINF2

Column: mmc1.xlsx-ST8-Unnamed_1246
Genes (7): CDH1 TINAGL1 HSPG2 NOTCH1 LGALS9 NPC2 CFB

Column: mmc1.xlsx-ST8-Unnamed_1247
Genes (7): THY1 CFB CD38 CLMP PIK3IP1 LMNB2 SORT1

Column: mmc1.xlsx-ST8-Unnamed_1248
Genes (7): SERPINF1 THY1 C1R NCS1 SWAP70 KLKB1 RGMB

Column: mmc1.xlsx-ST8-Unnamed_1249
Genes (7): C1R CPM LILRA5 TGFB1 LCAT CSF1 CD302

Column: mmc1.xlsx-ST8-Unnamed_1250
Genes (7): NOTCH1 CFI LGALS9 L1CAM EPS8L2 CSF1 NPC2

Column: mmc1.xlsx-ST8-Unnamed_1251
Genes (6): LMNB2 AFM ST6GAL1 SFRP1 CTHRC1 LGALS9

Column: mmc1.xlsx-ST8-Unnamed_1252
Genes (6): LMNB2 DPP4 NOTCH1 BTN2A1 PIK3IP1 NCS1

Column: mmc1.xlsx-ST8-Unnamed_1253
Genes (6): NCS1 C5 CPM CD14 CTHRC1 RGMB

Column: mmc1.xlsx-ST8-Unnamed_1254
Genes (6): RGMB GSR CPM NPC2 GPR37 IL10RB

Column: mmc1.xlsx-ST8-Unnamed_1255
Genes (6): OGFR CD302 NPC2 GSR F10 ST6GAL1

Column: mmc1.xlsx-ST8-Unnamed_1256
Genes (6): GPD1 EFNA1 CD302 ST6GAL1 EPS8L2 NOTCH1

Column: mmc1.xlsx-ST8-Unnamed_1257
Genes (6): BTN2A1 LSP1 NOTCH1 COL6A3 EPS8L2 CTHRC1

Column: mmc1.xlsx-ST8-Unnamed_1258
Genes (6): BTN2A1 ACTA2 CTHRC1 RGMB IL10RB TGFBR2

Column: mmc1.xlsx-ST8-Unnamed_1259
Genes (6): C5 F10 GSR GGT1 RGMB PGF

Column: mmc1.xlsx-ST8-Unnamed_1260
Genes (6): GSR ITGAV PGF IL10RB SERPIND1 CD302

Column: mmc1.xlsx-ST8-Unnamed_1261
Genes (6): ISM1 EFNA1 EPS8L2 FAM20A CD302 PLG

Column: mmc1.xlsx-ST8-Unnamed_1262
Genes (6): BTN2A1 PCDH1 FAM20A TGFBR2 TFPI EPS8L2

Column: mmc1.xlsx-ST8-Unnamed_1263
Genes (6): TFPI EGFR BTN2A1 PEPD C5 PGF

Column: mmc1.xlsx-ST8-Unnamed_1264
Genes (6): THBD C5 CFP TFPI HNMT IL10RB

Column: mmc1.xlsx-ST8-Unnamed_1265
Genes (6): EFNA1 IL10RB F7 IL1R2 EGFR RBP5

Column: mmc1.xlsx-ST8-Unnamed_1266
Genes (6): STAB2 F10 CFP TF THBD TGFBR2

Column: mmc1.xlsx-ST8-Unnamed_1267
Genes (6): GHR SPINK1 THBD EFNA1 PGF IGSF8

Column: mmc1.xlsx-ST8-Unnamed_1268
Genes (6): PTGDS TNFRSF12A TGFBR2 STC2 TFPI GHR

Column: mmc1.xlsx-ST8-Unnamed_1269
Genes (5): BAMBI EGFR CPXM2 F13B PGF

Column: mmc1.xlsx-ST8-Unnamed_1270
Genes (6): CFP RNASE6 NT5C1A CLSTN3 PAMR1 TFPI

Column: mmc1.xlsx-ST8-Unnamed_1271
Genes (6): SCRG1 BTN3A2 THBD RNASE6 PAMR1 EGFR

Column: mmc1.xlsx-ST8-Unnamed_1272
Genes (6): TNFRSF12A SCN4B RNASE6 EFCAB14 CFP ITGA5

Column: mmc1.xlsx-ST8-Unnamed_1273
Genes (5): RNASE6 THOP1 THBD IGF2R EFCAB14

Column: mmc1.xlsx-ST8-Unnamed_1274
Genes (6): SCRG1 ADAM9 APCS IGF2R TNFRSF12A IGFBP6

Column: mmc1.xlsx-ST8-Unnamed_1275
Genes (6): RNASE6 AMIGO2 IGFBP6 JAM2 ERBB2 ITGA5

Column: mmc1.xlsx-ST8-Unnamed_1276
Genes (6): SCRG1 SHISA5 JAM2 GDF15 PROS1 IGF2R

Column: mmc1.xlsx-ST8-Unnamed_1277
Genes (6): IL6ST TNFRSF1A CRIM1 ITGA5 IGFBP6 DPT

Column: mmc1.xlsx-ST8-Unnamed_1278
Genes (5): TNFRSF1A C1S ERBB2 NPL IGF2R

Column: mmc1.xlsx-ST8-Unnamed_1279
Genes (6): SCARA5 SCARB2 FSTL3 VGF IGFBP6 PROS1

Column: mmc1.xlsx-ST8-Unnamed_1280
Genes (5): CLEC3B ERBB2 PROS1 ADM TNFRSF1A

Column: mmc1.xlsx-ST8-Unnamed_1281
Genes (5): TNFRSF1B C1S ASGR1 EFNA4 PROS1

Column: mmc1.xlsx-ST8-Unnamed_1282
Genes (6): FSTL3 PTPRB FAM3C TNFRSF1A GALNT10 CPB2

Column: mmc1.xlsx-ST8-Unnamed_1283
Genes (6): ADM ERN1 FSTL3 IL13RA1 C1S BMPER

Column: mmc1.xlsx-ST8-Unnamed_1284
Genes (6): ADM IL13RA1 EFNA4 FSTL3 TYRO3 PENK

Column: mmc1.xlsx-ST8-Unnamed_1285
Genes (6): IFNGR1 NOMO1 CD83 PENK PTPRB EFNA4

Column: mmc1.xlsx-ST8-Unnamed_1286
Genes (6): PTPRB BMPER DTX3 PALM LDLR ADM

Column: mmc1.xlsx-ST8-Unnamed_1287
Genes (6): GPNMB EFNA4 PALM FAM3C IL13RA1 HYOU1

Column: mmc1.xlsx-ST8-Unnamed_1288
Genes (5): PTPRB NOMO1 IGF1R HYOU1 CD274

Column: mmc1.xlsx-ST8-Unnamed_1289
Genes (6): NEO1 SMAD5 PALM DTX3 FAM3C IGF1R

Column: mmc1.xlsx-ST8-Unnamed_1290
Genes (6): PALM TNFSF10 SEMA3F HYOU1 BMPER SMAD5

Column: mmc1.xlsx-ST8-Unnamed_1291
Genes (6): PTPRN2 ERBB3 GFRA1 SEMA3F IL13RA1 IGF1R

Column: mmc1.xlsx-ST8-Unnamed_1292
Genes (5): LAMP2 SEL1L CXCL16 SMAD5 PENK

Column: mmc1.xlsx-ST8-Unnamed_1293
Genes (5): NAGPA SEMA3F MFGE8 PALM CANT1

Column: mmc1.xlsx-ST8-Unnamed_1294
Genes (6): A1BG GFRA1 CXCL16 RELT IGF1R PRSS8

Column: mmc1.xlsx-ST8-Unnamed_1295
Genes (6): CANT1 SMAD5 COLEC12 NAGPA ACVRL1 ADAM8

Column: mmc1.xlsx-ST8-Unnamed_1296
Genes (6): CXCL16 RELT NPDC1 FABP3 RNASE4 SEMA3F

Column: mmc1.xlsx-ST8-Unnamed_1297
Genes (5): HEG1 ACVRL1 OGN CANT1 CXCL16

Column: mmc1.xlsx-ST8-Unnamed_1298
Genes (5): CANT1 CD58 SERPING1 RELT RNASE4

Column: mmc1.xlsx-ST8-Unnamed_1299
Genes (6): LAYN FGFR4 COL18A1 RNASE4 RELT HEG1

Column: mmc1.xlsx-ST8-Unnamed_1300
Genes (6): CFH NOTCH2 ACVRL1 MEGF9 RNASE1 SERPING1

Column: mmc1.xlsx-ST8-Unnamed_1301
Genes (6): CFH NUCB2 COL18A1 RNASE4 ACVRL1 YAP1

Column: mmc1.xlsx-ST8-Unnamed_1302
Genes (6): CFD CTSO CFH HEG1 ORM1 YAP1

Column: mmc1.xlsx-ST8-Unnamed_1303
Genes (6): ATRN HAVCR2 RNASE4 YAP1 SERPINF2 SERPING1

Column: mmc1.xlsx-ST8-Unnamed_1304
Genes (6): HSPG2 HEG1 ANPEP SERPINF2 COL18A1 CFD

Column: mmc1.xlsx-ST8-Unnamed_1306
Genes (5): HYAL1 LCAT YAP1 SERPINF1 SERPINF2

Column: mmc1.xlsx-ST8-Unnamed_1307
Genes (5): HSPG2 CFI CFD IL18BP LCAT

Column: mmc1.xlsx-ST11-Supplementary_Table_11_Trajectories_clustering
Genes (226): SSC5D IGSF8 ADAM12 TNFSF13B TNFSF13 GOLM2 RNASET2 PAG1 PTGDS PILRA FABP5 RNASE1 CD27 SULT2A1 GPR37 ASGR1 REN IGSF9 ULBP2 TNFRSF1B DPY30 SCARA5 PGF CD59 TGFBR2 GUSB SMOC1 CPM NECTIN2 RARRES2 NOS3 ADAMTSL2 ADM SPON2 TNFRSF14 C3 MDK PI3 MARCO TIMP1 TNFRSF12A CST7 ST6GAL1 CD80 PLAT PRSS8 CD74 TFF2 UMOD KRT19 EPHA2 LILRA5 FGA SEMA3F TNFRSF4 PIK3IP1 TFPI2 TCN2 LGALS9 FURIN FSTL3 RNF149 CD99L2 IL18BP CCN3 EFEMP1 OSCAR MAD1L1 HSPB6 SFRP1 GM2A PRAP1 ZBTB17 TNFRSF10A ANGPTL2 CCL7 NPL CPXM2 SCARB2 CHCHD10 HGF THBS2 XCL1 VEGFA TFF1 FCAR PLAUR OCLN CSTB PRCP RELT NOMO1 PLXNB2 BPIFB2 PLA2G15 BSG IL19 GRN TNFRSF6B CTSD CCN5 ACVRL1 TFF3 VEGFB COL18A1 IFI30 CHRDL1 COLEC12 SIGLEC1 GLA MMP12 OXT TPP1 ADAMTS15 FGF23 IDUA CRELD1 IL18R1 CCL18 GRPEL1 PALM2AKAP2 CD163 CXCL13 NHLRC3 CLMP RNASE6 ADGRG1 DDAH1 CAPG NPC2 CRIP2 TNFRSF10B RBFOX3 REG4 TNF EFNA4 PTN ITGA5 CD300C IGFBP6 MSR1 SHISA5 CLEC4D CD302 CHI3L1 CDCP1 IMMT HNMT HAVCR1 EZR CLEC6A CCL19 IL10RB MVK IL2RA QPCT F9 KRT18 CKAP4 ADAM8 YAP1 SLAMF8 AIFM1 LAMP3 GAST CCL22 CSF1 PON3 IGFBP4 CALCA TREM2 AGRN IL18 AREG MZB1 CFH TNFRSF9 SIT1 TGFA MMP7 ADA2 CST3 CXCL9 LGALS4 GFRA1 ICAM1 GDF15 COL6A3 TNFRSF1A FGFR4 TGFB1 ACE2 LECT2 VSIG4 MRC1 NPDC1 HAVCR2 ANGPTL4 HSPG2 IGSF3 LILRB4 CDH2 CCL23 THY1 CD83 TAFA5 FCAMR FAM20A IL6 LEP WFDC2 COL15A1 LGALS1 POLR2F PSAP AMBP PIGR LAIR1 TNFRSF11A CES1 CRHBP CD300E FSTL1 FABP4 OSM KRT8

Column: mmc1.xlsx-ST14-Supplementary_Table_14_Proteins_of_PA_peaks
Genes (2028): PBXIP1 SCT PADI4 REEP4 CDA ACE TK1 WIF1 CILP CLPS LGALS3 CD79B MDK BOLA1 NHERF2 ITGB1BP2 PRKRA CCL20 HJV TREH SRPK2 SMTN SELP DSG2 F3 CXCL9 FKBP14 LHPP HRC ITGBL1 MAMDC4 CXCL1 CLIC5 BGLAP PDZD2 F2 TBCB PTGES2 STIP1 SERPINH1 NAGK BRK1 TFRC TNFRSF9 PNLIP ANXA3 RTN4IP1 RNASE1 FYB1 DSG4 IQGAP2 CPXM2 SIGLEC6 NAMPT PPP1R12B KIF1C HDGF HSPB1 HSD17B3 S100A16 DCBLD2 GUCY2C AGRP PDZK1 LAYN BOC BTC PI3 AHNAK ARL2BP NT5C1A DAB2 ABHD14B CNP DNAJC9 IGSF9 FAS NBN SLAMF8 NCF2 TAX1BP1 GPR158 GPRC5C SCGB1A1 DBH CHIT1 SERPINI2 MME AKR1B1 SERPINB6 CTRC SPRR3 LRP11 GLO1 ZP3 HDGFL2 ACY3 HNRNPK TXNDC5 LIPF PTGDS ITGAV ADIPOQ FARSA NUDC LGALS8 SPARCL1 MSMB SYTL4 PCSK9 CPVL CTRB1 TP53I3 C9orf40 HPCAL1 NCAN DCTN6 NUDT16 TCOF1 AKAP12 MANSC1 ARHGAP1 IL36G C1orf56 SLC39A14 ADGRE1 LY75 MARCO L3HYPDH HGFAC CX3CL1 CLEC3B UXS1 LCAT PARK7 OTUD7B SPART SNX18 FOS COX5B HGF TNFRSF13C GBP2 EIF2S2 CALB2 FUT8 RGMA CST5 ADAM12 PLA2G2A TIMP3 KLRF1 DKK4 ADA ORM1 ARHGEF1 ASPN PDGFA CST3 CCL25 LYVE1 FCGR3B ARG1 SEMA3G SAA4 GUCA2A THOP1 SEPTIN3 ASAH1 CD27 MEGF10 HEPH EIF4G1 MIA SERPING1 LRRFIP1 CA3 TTN FDX1 CEP20 SEMA4C RAD51 RNASEH2A COL18A1 NPPC CELA2A LHB FCAR NMNAT1 NAPRT CNDP1 EBAG9 PRAP1 SIGLEC5 GGACT CXADR HAVCR1 LACTB2 ICAM4 CD83 APOA4 OMG OSCAR CPOX KLK1 DDHD2 GAPDH BAMBI CPA1 BDNF JPT2 MAX EPS8L2 PCDH1 ELAC1 MPI UPB1 CD74 MSLN NRGN CDH15 IMPACT SCARF2 TPK1 AFP CASP1 C1QTNF5 CCL27 IL18RAP DTNB CTSF DNAJC6 RARRES1 DNAJB1 SLITRK6 MPRIP IGFBP4 OSM TNFRSF14 MANF IRAK4 CRISP3 BGN KIR2DL2 GADD45GIP1 EIF4EBP1 CTBS IL17C TNFSF12 SUSD4 CD69 ADAM23 NTF3 TNFRSF17 BTN2A1 CLMP TPSD1 SERPINA1 F11R EPO ERP44 CRTAM PON1 PROK1 SHBG CORO6 LMNB1 HAGH IGFBP7 S100G RLN2 GPA33 NDUFS6 STAMBP NEDD9 BTD IGSF21 GZMA ACAA1 AKR7L TNFRSF1B IL19 AP3B1 LY9 PRSS8 NFYA FNTA CD177 TNFSF8 CD22 SCG3 ILKAP LBP XCL1 ALCAM SFTPA2 VSIR LDLR PSIP1 RLN1 PPY CD7 B3GNT7 STK11 IL6ST CD58 PLPBP TXNDC15 CELA3A VASN DIPK2B CEMIP2 CNTN2 CD40LG CEBPB ROBO2 EDAR KIFBP OCLN DBNL ITIH1 GPI CDH2 FLT4 NT5E RRM2 ITPA CSDE1 DNPH1 IL15RA ESYT2 ANXA1 EEF1D HMOX1 CHCHD6 PAGR1 ARSB MAN1A2 TYRP1 MMP13 NDST1 CASC3 RNASET2 MUC16 TDRKH PI16 WFDC12 MANSC4 GGH ADAMTS8 CDON PACS2 SCRG1 SERPINC1 CCN4 CD300LG IL20RA EGF CCN3 SOD2 PRR4 CXCL5 APOH IL12B ACOX1 SBSN CALB1 AFAP1 CCN1 CD5L DKK1 THY1 SIL1 NUCB2 MCEMP1 BACC1 FSTL1 FUOM CAPG TRDMT1 C2 VSNL1 LAMA4 LGALS4 SNAP29 KIAA0319 SLC27A4 PFDN2 INPPL1 SIT1 MMP7 SELE SOST CCL5 IL18R1 GNPDA1 EDF1 COX6B1 HSPG2 GATD3 THBS2 SRP14 CXCL14 TNFRSF21 PTPRM VWA1 SLAMF1 RPE DHPS RNASE10 BAG4 BCAT1 SPINT2 RBP1 IL13RA1 COL3A1 KAZALD1 B4GAT1 NSFL1C KDR IRAK1 TREML2 CD4 SERPINA3 AZU1 FABP6 NTF4 DMP1 ITGA11 CLTA CCL22 KRT8 GPIHBP1 PPP1R9B B2M MEPE SERPINA5 VIT RAB37 TNFSF13 IL18BP CEACAM16 GPR37 IL17F SEZ6L2 BAIAP2 CD248 NINJ1 CRHBP YWHAQ FLT3LG MMP1 GMPR IGDCC4 CCL17 OSMR MVK CLSTN3 CSTB CA14 XRCC4 PRKG1 CTSE LILRB4 SORD FAP ENO3 VPS53 CFI SCPEP1 GCC1 NCAM2 FCRLB NOS1 CRYBB1 AK1 CELSR2 DCTPP1 CCL18 PAG1 INPP1 CD209 OLFM4 NOS2 SUSD2 LCN15 ABRAXAS2 ADGRD1 ESAM CCL2 SIGLEC7 PBLD BCL2L15 KIR2DL3 SERPINA9 CCT5 STC1 APOE TYMP CTSD GFER SKAP1 PCDH7 LAMP1 TIMD4 C7 EPHA2 HPSE PFKFB2 SCG2 CSF1R CPQ RP2 KYAT1 LRG1 CD300C RIDA NPTX1 S100P NDUFA5 MEP1A PTK7 TPSAB1 PTPN1 RELT TFF3 CCL21 RCC1 CD276 ENTPD6 UBE2B CKAP4 SNCA DRC8 SPINT3 SAMD9L SHMT1 CD207 CCL28 PPP2R5A CASP7 PIKFYVE POF1B TRIM24 RBP2 LGALS9 CD14 HNRNPUL1 FAM3D NRCAM PSCA GDNF INSL4 FGA APEX1 MMP8 ATRAID INSL5 EPHA1 RFC4 GAST GCNT1 GFAP JCHAIN CEACAM5 ACTN4 NEXN QSOX1 CD8A TOR1AIP1 ARHGEF5 CEACAM19 FOXJ3 LPO RHOC SEMA3F RAB10 MEP1B FCRL6 PSMG3 VWC2 INHBC HLA-A NXPH1 KLRD1 NAAA CPM ALDH3A1 TIA1 CRYBB2 ENAH APOBR NACC1 TPPP3 SPINK4 TIE1 CEND1 APOM BNIP2 PILRA TGFB1 FCGR2A GSN VEGFD SDC4 IL36R EDIL3 IL17D GPC5 ITGAL VSIG2 FGR SFRP1 SPTLC1 CRIM1 FCGR2B SH3BP1 CANT1 DPP7 BPIFB2 LONP1 NUDT5 SELL ANXA5 GP6 KLK11 FGFR4 CCL4 ACRV1 SART1 CES1 CST1 PTPRH CR1 APOL1 GABARAP CD28 CDSN KLK4 GALNT2 ECHS1 ADGRB3 ACTA2 SIGLEC9 SERPINB1 UBXN1 CLEC5A MET HCLS1 IL10RA LRPAP1 CD36 COL24A1 ATXN10 DUSP29 PCBD1 CD93 OGFR SNED1 SAFB2 ARHGEF10 MSR1 ENPP5 ITGAM IDS IGF1R ITGB6 IL15 LECT2 DSC2 PTP4A3 PDCD6 CD40 PON3 VIM SMPD1 AP1G2 MAPK9 DDX1 RNF149 NTRK2 WARS1 CLEC4M TREML1 BAX PLTP PCDHB15 SELENOP TNFRSF12A WFIKKN1 IL33 CFP PRELP APRT LUZP2 CD48 STX4 AFM YTHDF3 QDPR PLA2G1B ELOB TNFRSF19 HARS1 UNC5D DNM3 VSTM1 CLEC14A COCH DNER PRUNE2 ICAM3 TCL1A CLGN ANGPTL7 CLEC6A IDO1 HAVCR2 L1CAM MKI67 SLAMF7 GLRX COL15A1 FGFR2 GPKOW USP28 ANGPTL1 SHISA5 YAP1 TGFBR3 TNFAIP2 NAA10 MAGED1 TOMM20 PLA2G7 CD200 NXPH3 VGF GKN1 IL2RA LRFN2 DCN SSH3 PLXNB2 RSPO1 LCN2 ACHE TSPAN8 EGFLAM SLC51B EIF4E MAP2 FETUB IL7R CNPY4 TEX101 SPON2 LAMP2 IGFBPL1 CD200R1 FCAMR NCS1 TLR1 MEGF9 ERI1 COL6A3 POMC DPP6 CTSB CD46 FURIN GIPC2 REN ITGA2 GP1BB DLL1 IL32 CNTN1 DPT GOLGA3 INSR ODAM CEACAM1 SOD1 TXLNA C5 AIF1 CPB2 TAFA5 MRC1 ICAM5 CHL1 CCDC134 SORT1 NT5C THPO GGT5 DRG2 MAP2K1 RNASE4 SNX9 CRH GDF2 ITGB7 RNASE3 TLR3 TPD52L2 BNIP3L IL17A EVI5 YARS1 IL6R VAMP5 FMNL1 NMT1 TALDO1 DNPEP REG4 EFHD1 S100A13 BCAM PCYT2 CDH5 PTPRZ1 ADAM15 CD300E CFH NECAP2 SSC4D C3 SPAG1 MSRA S100A4 CA4 TNFRSF6B TNFRSF10B COMT PRKAR2A SCAMP3 PSPN BAG6 NGFR IDI2 SULT2A1 GUSB NUDT15 CD2 TSPYL1 VWA5A PSTPIP2 TG ENTPD2 EGLN1 PDIA3 ITPR1 LEP REG1A SIRT2 SEPTIN8 SH2D1A ADAMTS13 PSG1 SCP2 REG3G IL18 LPCAT2 IFNG PDGFRA AGRN VAT1 HPGDS OXT CCL26 TNFSF10 CD300LF ITGB1 FSTL3 GALNT7 MARS1 DDAH1 TFF2 CHAD S100A11 NEFL NCR3LG1 SAT2 ROBO4 METAP2 TNFSF14 GFRA1 TINAGL1 CXCL13 CRELD2 TNXB SCLY NFE2 MNDA ASRGL1 CA12 PVR PAPPA BMP4 KLK10 EDA2R CPA4 FGF20 LGALS3BP IL22 DNMBP C1QTNF1 INPP5D TGFA ANG HMOX2 MYOM3 RTBDN CSF2RA NPTX2 C1S FCRL2 SEC31A TIMP4 IL1RN AKT1S1 HRG CCL14 CA9 PDGFB ELOA PAXX CLC FADD AXL LY6D FOLR2 STX6 USP25 NBL1 TNFRSF11B PODXL2 ST6GAL1 CAMKK1 RBFOX3 SLITRK2 FABP9 WDR46 CD160 CST7 APOC1 DKKL1 NECTIN4 IFNLR1 PAEP KCTD5 PDGFC CORO1A HSD11B1 NFKBIE TCTN3 CIAPIN1 LAMTOR5 LTBP3 PTN PTGR1 IL3RA RETN CKB CD72 MDH1 VTI1A PLCB1 TF FCN2 TFPI DNAJA4 CALCB PRKAB1 MYOM2 ZCCHC8 JAM3 IL34 GRAP2 LILRB5 TNC CDKN1A ICAM2 SLC4A1 FABP3 LPL ADAMTSL2 CLEC12A MFGE8 HAO1 NFU1 TIMM10 CTSV LPA DUT LYPD3 PDCD1 GPC1 PLXDC1 NARS1 RASSF2 FCRL5 IL6 FBP1 FKBP1B ZBTB17 NPY GP1BA IGFBP6 AGR2 CD70 KLF4 WFDC1 PSMG4 PYDC1 ACTN2 PNLIPRP1 RARRES2 PKLR ABL1 BPIFA2 PRCP CEACAM6 BECN1 APOA2 PF4 SDK2 PLAT PRSS53 PMS1 IL1R2 LILRA5 WFDC2 EFNB2 LMNB2 LTBR ADH4 CLEC10A SH3GLB2 COMP BST2 HMGCL GIMAP7 SPINT1 PLXNB3 ADH1B F13B COMMD1 SMOC2 BPIFB1 FEN1 TNFRSF4 GASK1A CXCL11 CFHR5 TNN HSDL2 IL5 PIGR TYRO3 BCR TBCA IRAG2 CXCL8 CDHR2 PCDH9 FCN1 GAS6 STC2 ATXN3 RILP CA5A SPON1 KITLG ANPEP PCOLCE CNTN5 CD55 P4HB SFTPA1 FST LIF ITGA5 TNF TNFRSF13B TNFSF13B FOLR1 SPESP1 F10 BCL2 IGSF3 PRND RBPMS2 GIGYF2 CMC1 SEMA7A NIT2 RGMB CEACAM20 LILRB1 ATP6V1F XIAP ENG RTN4R NCAM1 RABEP1 ACVRL1 PHOSPHO1 GCHFR CERT1 DDT ATG16L1 FCRL3 IGFBP3 LTA4H VNN2 FAM3C ITPRIP NAGPA SMNDC1 FSHB DPP4 APBB1IP CARHSP1 CDH3 AHCY ELN PLSCR3 CALCA GPHA2 COL1A1 BSG COL2A1 FLT3 EFNA1 SCGB3A1 C4BPB PEPD PRG3 KLK15 GBA1 LAIR2 MFAP5 FKBP5 HLA-E PDIA4 PDLIM7 ITIH3 MMP10 FKBP4 TCN2 MZB1 SORBS1 CLPP AGR3 COMMD9 VPS37A GMFG F7 IFNGR1 TNFRSF1A A1BG CD33 DBI AMBN PCBP2 CD274 HYOU1 TCN1 GIP SPRING1 EPHB4 CBLIF ACP1 PPL TDP1 SYT1 VTCN1 ENTPD5 F12 ADAM22 IPCEF1 ADA2 HS1BP3 AIFM1 GNAS C1QBP VWF CDC26 CYB5R2 KIF22 ECHDC3 RAB44 ADM CCL13 LSP1 ALPP CLEC11A MYDGF IL10RB MMP9 FABP2 DTX3 PTX3 IFNAR1 ZBP1 CD59 TGFB2 OSTN KLRK1 FUCA1 ADGRE2 GSTA1 POSTN HIP1R TEK NHLRC3 PNPT1 C2CD2L AMY2A SNCG ACE2 MAVS PIK3IP1 GALNT10 RPL14 ERMAP SNAPIN PSAPL1 PRSS27 GIMAP8 FDX2 ECI2 HSBP1 GFRAL CA1 TMPRSS5 AMY2B CD63 IGFBP1 MIF RNF43 SGSH EFEMP1 CCL7 SERPINB8 TIMP2 MXRA8 PTPRN2 MDGA1 CLEC4D ESM1 GGT1 ARF6 EREG DAG1 NID2 LTBP2 LAMP3 LARP1 TTR CTSO MYCBP2 MYOC EDN1 MYBPC2 ENPP2 PINLYP AMFR GDF15 KHK ROBO1 ACADSB SUSD5 GH1 ASS1 TIMP1 NIT1 HLA-DRA CFB CD109 SPINK2 CDNF VSIG4 SFTPD TRIM58 ADAMTS16 CD244 MTIF3 STAT2 MYBPC1 LGALS1 TXN UBQLN3 FKBP7 GHRL IL10 TNFSF11 FGF12 OMD FGFBP1 KIRREL2 MTDH ADAMTSL4 TIGIT SNRPB2 OPTC ZNF830 MRPL58 TXNRD1 CHGA CCL19 IGSF8 PLAU TMEM106A SOD3 ANGPT2 ACAN PPP1R14D MYH9 CXCL12 CA2 VNN1 LMOD1 PENK SCGB3A2 EGFL7 ATP6AP2 RET FGF23 CPA2 SCN4B GRSF1 MECR CNTNAP2 PRG2 CCN5 MTUS1 AK2 IL17RB BMPER KLRB1 RRM2B GALNT5 LEO1 EZR DSCAM LILRA3 SERPINF2 EIF2AK2 HEXIM1 AMOTL2 VEGFC IL2RG IFNL1 ATRN AMPD3 ENO2 BAG3 FABP1 MMP12 DFFA NPL EFCAB14 PTPRR ALDH1A1 PIBF1 ARHGEF12 SLIT2 IFI30 ANGPTL2 PRRT3 NHERF1 FABP4 IL4R ADAM9 DIABLO GSR RWDD1 CDHR5 PQBP1 REG3A LBR APOA1 NOMO1 UFD1 FUS CFC1 CD2AP TREM2 PSME1 MCAM KLB FGFBP2 SRPX PPP3R1 GLB1 IL1R1 CSNK2A1 CD99L2 CCL16 COLEC12 CEACAM21 GZMB TBCC CSRP3 FCER1A TRAF3 PGF DGKA S100A12 AGXT KIT ADAMTS15 ATP5IF1 STX1B NECTIN2 SERPINA7 IL16 GGA1 TNFRSF10C ABCA2 PLXNA4 PALM2AKAP2 KLK7 LETM1 LEPR PTPRB CPB1 FNDC1 NGRN EP300 SIGLEC1 NPPB MPO USO1 HS6ST2 NRP1 PGA4 BCL2L11 MUC13 PLIN1 STX7 S100A14 GLOD4 TGOLN2 MELTF ADAM8 CBS WNT9A FABP5 DPEP2 CDH1 JAM2 PIK3AP1 MB CXCL6 SEL1L NTRK3 RAB6A NUB1 AAMDC SMAD5 TOP1 KLK6 CFHR4 MBL2 OXCT1 CD80 MYL4 ART3 DDR1 CA6 DMD ALPI IL33R TLR2 GNLY VCAN HSPA2 ATOX1 ENTR1 EPHB6 GBP1 OPLAH NDRG1 CD1C LRP1 CSF3R STX8 NOTCH2 FLT1 LRRC25 CD163 SPINK5 HNMT CSF3 CPPED1 NELL2 TNIP1 CC2D1A XPNPEP2 ADAMTS1 CPXM1 SCARB2 PGD PRTN3 HEG1 LRIG3 HHEX PM20D1 BCAN PDAP1 LRRN1 TMPRSS11D ITIH4 NRP2 ENPP6 MAMDC2 ELAVL4 GLRX5 PILRB SDHB PRL CES3 CLEC1A INHBB NADK SORCS2 ULBP2 GP2 CD302 SLIRP PPME1 NMI FAM3B CD300A CLEC4G LGMN CRTAC1 ANGPTL3 MERTK CPE PRDX3 SIRPA PPBP CHAC2 TXNDC9 ZBTB16 CDH17 CCND2 AZI2 HS6ST1 APCS SELPLG GRIK2 CDK1 ACY1 CAPS MOG SPP1 KLK14 OTUD6B DPY30 ASGR2 AIF1L COL9A1 CRELD1 CNTN4 TGFBR2 PLB1 SERPINE1 HYAL1 IL31RA DSG3 PREB GZMH FN1 BMP6 LAMB1 LIFR GFRA2 CLEC1B RIGI CRADD DAPK2 PRSS22 PLAUR AMBP GCG GOLM2 TGM2 PPIB GALNT3 ITGB2 CIT SLC39A5 RECK CD38 CEP43 MPHOSPH8 B4GALT1 DDC FASLG FTCD ECE1 IL5RA NRTN LEFTY2 PDGFRB TNFRSF11A MOCS2 TPP1 CLU ANKMY2 AMN MILR1 SLAMF6 DXO DCXR EHBP1 BLMH CEBPA SNX15 PLCB2 CCL3 LAG3 CTSH SCGN ING1 NEB SLMAP CLSTN2 LILRA6 LCP1 CGA ADGRG2 TRIAP1 AMIGO2 SPINK6 CIRBP CRIP2 ROR1 F9 ERP29 KYNU SUOX PAM FGF6 HSD17B14 CDC37 DGCR6 ADAMTS4 GRN DOK2 POLR2F PTS CHGB BID C1QA YES1 ACOT13 RBP7 VMO1 PDCD5 OBP2B SMOC1 LTA FZD8 PSAP FAM171B C19orf12 GRPEL1 FES PCDH17 STAB2 C1QTNF6 BACH1 ARHGAP25 LATS1 CDCP1 SPRY2 FBLN2 TRIM21 CES2 SERPINA11 PTPRF TOP2B CACYBP SEZ6L CCL11 TBC1D5 ANXA2 PRDX5 IFNGR2 SEPTIN9 CHI3L1 TMPRSS15 GLA PRKAR1A CSF2 SWAP70 SLC16A1 SOX9 PRSS2 GSTA3 UMOD CCN2 GFRA3 FRZB CTSZ FXN KRT18 NOS3 ICAM1 ADGRE5 GPD1 EFNA4 PPCDC LAP3 ADGRF5 FGFBP3 MASP1 NFASC ACP6 KLK8 NOTCH3 SIGLEC8 LYPD8 SIAE SSNA1 ERBB3 C1R ALDH5A1 UBAC1 RBKS PYY DYNLT1 FIS1 LILRB2 CTSS GM2A PTH1R TFPI2 CHLSN SLURP1 TFF1 ATP6V1G1 TIGAR PROC CXCL10 NELL1 EPHA4 COQ7 COL4A1 MAPK13 SPARC JUN SV2A PTPRS CEP170 IL17RA CCL24 SCARF1 PLA2G4A PHLDB1 ENDOU CRLF1 C8B SSC5D FAM20A FKBPL CXCL16 CCL8 C9 IL1B PPP1R2 CSF1 ARSA BTN3A2 PECAM1 LILRA2 CCL15 TGFBI PLA2G10 MYO9B CTSC HEPACAM2 LRRC37A2 AMOT NCR1 CTHRC1 GAL NAA80 AARSD1 CLEC7A TARBP2 ADAMTSL5 HS3ST3B1 OGN LRCH4 PZP CALCOCO2 SPOCK1 GFOD2 ADGRG1 DNAJB2 ZHX2 AGER HBQ1 LY96 BLVRB FCER2 SYAP1 PRTG MUC2 COL28A1 CD5 CDH6 PPP1R12A NPC2 MAD1L1 MATN3 HSPA1A CD101 C6orf58 SERPINF1 KLKB1 IGFBP2 REG1B PPM1F BCHE GHR TPR RALY KRT19 FGF3 LRRC59 APP VEGFB DNAJA2 PTH CGREF1 PSMD1 ACYP1 HSPB6 KEL ENO1 KLK3 NT5C3A DNAJB14 IL22RA1 GRP DLK1 APOF DPEP1 XG MYL1 SERPIND1 OLR1 DPP10 SCARA5 C1QTNF9 DRAXIN CRIPTO PGLYRP1 ZNRD2 IMMT THBD CNTN3 PTPRK PALM IDUA LRIG1 VEGFA F11 CHMP6 TGFBR1 AREG ACP5 TMSB10 SLC1A4 CRACR2A F2R MMP3 QPCT TNFRSF10A ERBB4 ISM1 PTPRC MYL3 C1QL2 ANGPTL4 TBC1D17 HTRA2 RCOR1 PSME2 MLN ITGB5 AOC3 NPDC1 PLA2G15 CFHR2 CBLN4 PXN PEAR1 NEO1 UBE2L6 CD34 DTYMK PLXDC2 CHRDL2 NPHS1 ANGPT1 CD99 METAP1D PHYKPL SCRN1 DCC IL12RB1 INSL3 CWC15 ASGR1 SHC1 DKK3 FLRT2 NOTCH1 RNASE6 RABGAP1L SETMAR SPINK1 LAIR1 CCDC80 VAMP8 CDC42BPB TNFRSF8 IL11 SERPINA4 PSMD9 VWC2L SUMF2 SFRP4 PAMR1 EGFR CDC27 TRIM26 CHCHD10 MAEA APLP1 PADI2 VCAM1 CCER2 TNNI3 RBP5 CD86 IFT20 MESD C2orf69 THBS4 ENPP7 WFIKKN2 SDC1 TSPAN1 SIRPB1 COL5A1 TACSTD2 CHRDL1 CR2 PROS1 AHNAK2 PKD1 NGF IGF2R GPR15LG PGLYRP2 CSPG4 MATN2 ITM2A FGF2 PDCD1LG2 GOT1 ST3GAL1 RSPO3 MYL11 MRPL24 SERPINI1 CYTL1 AKR1B10 MCFD2 ANXA10 C1RL CLUL1 SCRIB CASP10 CST6 PLIN3 GPNMB SERPINA6 CFD TPM3 CD164 ACRBP CXCL17 CEACAM8 WASHC3 PKD2 ECM1 DBN1 IKZF2 ERBB2 BMP10 GH2 CTSL MAN2B2 PEBP1 SIGLEC10 NID1 CREG1 DCTN1 PARP1 CCL23 SEZ6 RANBP1 CASP8 EPPK1

Column: mmc1.xlsx-ST18-Supplementary_Table_18_Instrumental_variables_of_MR; mmc1.xlsx-ST19-Supplementary_Table_19_Results_of_MR
Genes (224): PALM2AKAP2 SMOC1 CRHBP CD80 RNASE6 TNFRSF9 MMP12 HNMT CCL19 PLAUR CD163 CPM CRELD1 GOLM2 LILRA5 TFF1 CD74 ADGRG1 TNFRSF14 NHLRC3 SEMA3F KRT18 CD300C FURIN NPDC1 GUSB IL18BP LILRB4 PTN ACE2 RARRES2 DPY30 CDH2 CKAP4 CCN5 XCL1 ADAMTS15 COLEC12 LAIR1 ASGR1 VEGFA FGF23 PLXNB2 CDCP1 POLR2F NPL AIFM1 FGA MARCO CST3 FABP5 MZB1 CD302 PTGDS CD27 RBFOX3 ICAM1 LGALS9 ZBTB17 PSAP SFRP1 IL19 THBS2 PI3 HAVCR1 TNFRSF11A PGF GRN ADA2 ACVRL1 ADAMTSL2 FAM20A IGFBP6 FCAMR MRC1 ANGPTL2 CFH IMMT NOMO1 GLA EFEMP1 WFDC2 PLA2G15 ANGPTL4 TREM2 HGF COL18A1 OSCAR LGALS1 TNFRSF6B SIT1 SSC5D PILRA CCL23 TFF2 TPP1 IL2RA TGFBR2 RELT UMOD OCLN BPIFB2 MDK NECTIN2 TNFRSF1B CRIP2 REN F9 SCARA5 CCL7 TAFA5 IL10RB EFNA4 TFF3 CCL18 CES1 MAD1L1 IL18R1 TNFRSF10B IGSF3 PRCP TNFRSF1A PRAP1 SULT2A1 COL6A3 AREG GM2A ADAM8 PON3 CXCL13 HSPG2 CALCA CAPG CLMP OXT FCAR AGRN RNF149 RNASET2 LAMP3 CLEC6A EPHA2 CXCL9 NPC2 TIMP1 IL6 CD300E IDUA BSG CSF1 CSTB GDF15 PIK3IP1 FGFR4 GPR37 IGSF9 SLAMF8 YAP1 COL15A1 VSIG4 CHRDL1 MSR1 CHCHD10 IGSF8 IL18 TFPI2 ADAM12 CPXM2 MMP7 THY1 CD99L2 TNFRSF4 GAST HSPB6 PAG1 FSTL3 TGFA TGFB1 TNFRSF12A LGALS4 RNASE1 GRPEL1 OSM DDAH1 ADM QPCT CD59 IFI30 VEGFB GFRA1 ITGA5 CST7 PLAT TCN2 C3 SIGLEC1 ST6GAL1 IGFBP4 EZR KRT19 SPON2 ULBP2 HAVCR2 PRSS8 TNFRSF10A FABP4 CCN3 CLEC4D REG4 CCL22 TNFSF13B TNFSF13 FSTL1 CTSD LEP AMBP CHI3L1 PIGR SCARB2 NOS3 LECT2 CD83 SHISA5 MVK

Column: mmc1.xlsx-ST20-Unnamed_1; mmc1.xlsx-ST23-Unnamed_1; mmc1.xlsx-ST25-Unnamed_1
Genes (5): DPY30 SHISA5 FURIN IGFBP4 CXCL13
